Gene lists read by software from the paper's tables and supplementary files (Rummagene). Names were converted to human gene symbols, whatever the organism studied; row order is not kept.

Genes (18): AGR2, AKAP12, ALKBH5, CASP14, CCNG2, CDKN1A, E2F1, ELF3, FTO, GADD45A, GAPDH, IGF2BP1, IGF2BP2, IGF2BP3, MFAP5, PMAIP1, RPL32, TIMP3
Column: 41417_2022_451_MOESM2_ESM.docx-0-primer_name
Caption: gel visualization and/or melting curve analysis. The applied primer sequences are listed in Table **S1**  Supplementary Table Tsuchiya

Genes (7): ADCY5, CREB3L4, GPX6, HPS1, MAEA, MFAP5, MFSD1
Column: 41417_2022_451_MOESM2_ESM.docx-6-
Caption: gel visualization and/or melting curve analysis. The applied primer sequences are listed in Table **S1**  Supplementary Table Tsuchiya

Paper: PMC9576599
